Paper: PMC8440207
Source: Rummagene, which extracts columns of genes from supplementary tables. Genes are given as human symbols even where the study used another organism, and not in the table's order.

Column: 41388_2020_Article_1568.nxml--Gene
Caption: demonstrate striking mutual exclusivity across multiple studies [3, 19]. These are summarized in Table **4**  Summary of genomic, histological, and locational characteristics of meningioma by identified gene pathway [12, 18, 19, 21, 22, 24, 27, 29–34]NF2SMARCB1SMOSUFUPRKA-R1APIK3CAPIK3R1AKT1AKT3TRAF7KLF4POLR2ABAP1SMARCE1
Genes (13): SMO SUFU PIK3CA NF2 POLR2A SMARCE1 BAP1 SMARCB1 PIK3R1 AKT3 TRAF7 AKT1 KLF4
